Gene lists read by software from the paper's tables and supplementary files (Rummagene). Names were converted to human gene symbols, whatever the organism studied; row order is not kept.

Genes (18): CCL2, CCL3, CCL4, CCL5, CCL7, CCL8, CCR2, CCR5, CX3CL1, CX3CR1, CXCL1, CXCL10, CXCL12, CXCL2, CXCL8, CXCL9, CXCR3, CXCR4
Column: fimmu-16-1650903.nxml-Table_1-Receptor

Paper: PMC12411536
